Paper: PMC2818318
Source: Rummagene, which extracts columns of genes from supplementary tables. Genes are given as human symbols even where the study used another organism, and not in the table's order.

Column: v1.xml-Table_1-GeneSymbol
Genes (21): BUB1B CDC25A SKP2 PLK1 ESPL1 GSK3B BUB3 CCNA2 ORC1 ORC5 MCM4 YWHAG ORC2 ABL1 CDKN1B CCNE1 CDC6 PCNA WEE1 CHEK1 CCNE2

Column: v1.xml-Table_2-GeneSymbol
Genes (13): GTF2B TAF7 POLR1D POLR3K TAF5 VDR NR2C2 NR2F2 POLR1A TAF9 POLR2C GTF2H2 GTF2H1
